Paper: PMC9645459
Gene lists read by software from the paper's tables and supplementary files (Rummagene). Names were converted to human gene symbols, whatever the organism studied; row order is not kept.

Column: v1.xml-Table_1-Gene_Symbol
Genes (9): ACTA2, CLDN15, CLDN3, CLDN7, GAPDH, KIT, OCLN, TJP1, VIM

Column: v1.xml-Table_2-1_Antibody
Genes (9): ACTA2, CDH1, CLDN15, CLDN3, CLDN7, KIT, OCLN, TJP1, VIM
